Paper: PMC138504
Gene lists read by software from the paper's tables and supplementary files (Rummagene). Names were converted to human gene symbols, whatever the organism studied; row order is not kept.

Column: bcr6.nxml--Unnamed_0
Caption: the five genes that are, beyond any reasonable doubt, breast cancer predisposition genes, the BRCA**1**  Known or suspected breast cancer genesGeneBRCA1BRCA2TP53PTENATMHRAS1
Genes (5): ATM, BRCA1, BRCA2, PTEN, TP53
